Gene lists read by software from the paper's tables and supplementary files (Rummagene). Names were converted to human gene symbols, whatever the organism studied; row order is not kept.

Genes (8): SRRT, TFAM, THAP5, TXNDC2, VPS37C, WBP1, ZNF780B, ZNRF2
Column: MCO2-7-e70584-s001.pdf-0-SPRED3

Genes (36): DDX27, EVX2, FTSJ3, GPRIN1, HCAR2, HLA-DQB1, KCNJ18, KRTAP9-6, LMO2, LRRC37A2, MZF1, NDUFC2, NPHP1, NPY4R, NRAS, OR2T2, OR2T29, PCBP1, PIK3CA, POU3F3, PRRT1, RBM33, RPL22, SAMD1, SLC23A2, SLC9B1, SMAD4, SMC6, SPINK5, SPRED3, SRRT, TFAM, THAP5, TXNDC2, VPS37C, WBP1
Column: MCO2-7-e70584-s001.pdf-3-CENPB

Genes (18): AMH, APOL1, ARHGAP33, ESRRA, FAM186A, GOLGA6L6, HDHD5, IFITM3, KRAS, MAP1A, MDC1, MUC5AC, NBPF20, PLIN4, RPTN, TCAF2, TP53, ZNF676
Column: MCO2-7-e70584-s001.pdf-5-Unnamed_0

Genes (16): APOL1, ARMCX4, CACNA1A, CAPNS1, DHRS4, FLG, HNRNPCL2, KRT15, MAGEE1, NBPF9, PABPC3, PRAMEF2, SEMG2, SLC9B1, TEX13C, TRA2A
Column: MCO2-7-e70584-s001.pdf-6-Unnamed_0

Genes (19): ADAMTS2, BICRA, FAM47C, FLG, GOLGA6L6, KRTAP4-4, KYAT3, MAGEE1, MYO15B, MZF1, NBPF26, PABPC3, PCCA, PRAMEF18, PTPN23, TCHH, TEX13D, TSPEAR, VPS37C
Column: MCO2-7-e70584-s001.pdf-7-RFPL4A

Genes (20): ADGRB1, AGAP9, AMH, ARHGEF35, CACNA1A, FAM117A, FLG, GGN, HLA-A, HRNR, IL9R, IRF2BPL, KRTAP4-5, LMTK3, MUCL3, NBPF26, PABPC3, RUNX1, SPATC1, ZNF676
Column: MCO2-7-e70584-s001.pdf-8-Unnamed_0

Genes (6): NACAD, PABPC3, PLIN4, PRAMEF2, TCHH, TP53
Column: MCO2-7-e70584-s001.pdf-9-MZF1

Genes (2489): A2M, A2ML1, AASDH, ABCA1, ABCA10, ABCA12, ABCA13, ABCA2, ABCA4, ABCA5, ABCA6, ABCA7, ABCA8, ABCA9, ABCB1, ABCB4, ABCB5, ABCC11, ABCC12, ABCC2, ABCC4, ABCC5, ABCC6, ABCC9, ABCG2, ABHD12B, ABO, ABR, ABTB3, ACACB, ACAN, ACE, ACER1, ACLY, ACOXL, ACSM2A, ACSM5, ACTL9, ACTN3, ACVR2A, ADAM11, ADAM21, ADAM22, ADAM28, ADAM29, ADAM9, ADAMTS1, ADAMTS10, ADAMTS12, ADAMTS13, ADAMTS14, ADAMTS16, ADAMTS17, ADAMTS18, ADAMTS2, ADAMTS20, ADAMTS3, ADAMTS5, ADAMTS6, ADAMTS7, ADAMTS8, ADAMTS9, ADAMTSL1, ADAMTSL4, ADARB2, ADCY7, ADCY9, ADGB, ADGRA2, ADGRA3, ADGRB1, ADGRB2, ADGRD2, ADGRE1, ADGRF1, ADGRF5, ADGRG4, ADGRG6, ADGRL1, ADGRL3, ADGRV1, AEBP1, AEBP2, AFAP1L1, AFDN, AFF3, AFTPH, AGBL1, AGBL3, AGL, AGRN, AGXT, AGXT2, AHNAK2, AIM2, AJAP1, AK9, AKAP12, AKAP13, AKAP6, AKAP9, AKNA, AKNAD1, AKR1B15, ALDH1L1, ALDH1L2, ALDH2, ALG13, ALK, ALMS1, ALOX15B, ALPI, ALPK2, ALPP, AMER1, AMER2, AMER3, ANAPC1, ANK1, ANK2, ANK3, ANKDD1B, ANKFN1, ANKMY1, ANKRD11, ANKRD12, ANKRD18B, ANKRD20A1, ANKRD26, ANKRD30A, ANKRD30B, ANKRD31, ANKRD33, ANKRD35, ANKRD36, ANKRD36B, ANKRD36C, ANKRD62, ANKZF1, ANO2, ANO7, ANO8, ANO9, ANTXR1, ANTXRL, AOC1, AP3B1, AP3B2, AP5Z1, APAF1, APC2, APOB, APPL1, AQP12A, AQP12B, AR, ARAP2, ARAP3, ARFGEF1, ARFGEF2, ARHGAP15, ARHGAP17, ARHGAP23, ARHGAP25, ARHGAP27, ARHGAP5, ARHGEF10, ARHGEF11, ARHGEF15, ARHGEF16, ARHGEF17, ARHGEF19, ARHGEF25, ARHGEF28, ARHGEF37, ARHGEF38, ARHGEF4, ARHGEF40, ARHGEF5, ARID1A, ARID1B, ARID2, ARID4A, ARID4B, ARMC2, ARMCX4, ARSJ, ASAH2, ASAP1, ASAP2, ASB10, ASB18, ASCC3, ASH1L, ASIC4, ASMTL, ASPM, ASPN, ASTE1, ASTN1, ASTN2, ASXL1, ASXL3, ATAD2B, ATAD5, ATF6, ATG2A, ATG2B, ATG9B, ATM, ATN1, ATOSA, ATP10A, ATP10B, ATP10D, ATP11A, ATP13A4, ATP13A5, ATP1A4, ATP2B4, ATP4A, ATP7A, ATP8B3, ATP8B4, ATP9B, ATR, ATRN, ATRNL1, ATRX, ATXN1, ATXN7, AUTS2, AXDND1, AXIN2, B3GALT6, B4GALNT3, B4GALNT4, BAG3, BAHCC1, BAIAP2, BANK1, BAZ2B, BBS2, BBS4, BBS9, BCAN, BCL9, BCL9L, BCLAF1, BCOR, BCR, BEGAIN, BEND4, BEST3, BICRA, BIRC6, BLTP1, BLTP2, BLTP3A, BMP8A, BMPER, BMPR2, BMS1, BNC1, BNC2, BOC, BOD1L1, BPTF, BRCA2, BRD10, BRD2, BRD4, BRINP2, BRINP3, BRWD1, BRWD3, BSN, BTAF1, BTBD16, BTBD8, C10orf71, C12orf42, C14orf39, C16orf96, C1orf167, C2CD3, C3, C4orf50, C4orf54, C5, C5AR2, C5orf22, C6orf118, C6orf89, C7, C8orf34, C9orf50, CACNA1A, CACNA1B, CACNA1C, CACNA1D, CACNA1G, CACNA1H, CACNA1S, CACTIN, CADPS, CAGE1, CALCR, CALHM3, CAMSAP3, CAMTA1, CAMTA2, CAND2, CAPN8, CAPNS1, CARD10, CARD11, CASD1, CASKIN1, CASP5, CASP8AP2, CASZ1, CATSPER1, CATSPERT, CBR3, CBX6, CC2D1A, CC2D2A, CC2D2B, CCDC110, CCDC120, CCDC141, CCDC144A, CCDC148, CCDC15, CCDC150, CCDC166, CCDC171, CCDC175, CCDC178, CCDC18, CCDC180, CCDC184, CCDC186, CCDC187, CCDC191, CCDC30, CCDC39, CCDC66, CCDC7, CCDC73, CCDC8, CCDC85A, CCDC88A, CCDC88C, CCHCR1, CCKBR, CCM2, CCR5, CCT6B, CCZ1B, CD109, CD177, CD207, CD22, CD86, CD8B2, CD93, CDAN1, CDC14B, CDC14C, CDC42BPA, CDC42BPG, CDC7, CDCP2, CDH12, CDH2, CDH23, CDH26, CDH9, CDHR2, CDHR5, CDK11A, CDK11B, CDK13, CDK18, CDON, CDSN, CEACAM18, CEBPZ, CECR2, CEL, CELA1, CELA3A, CELF5, CELSR1, CELSR2, CELSR3, CEMIP, CEMIP2, CENPB, CENPE, CENPF, CEP104, CEP120, CEP126, CEP135, CEP152, CEP162, CEP164, CEP170, CEP170B, CEP192, CEP290, CEP350, CEP72, CEP85L, CEP89, CERKL, CFAP206, CFAP43, CFAP44, CFAP46, CFAP47, CFAP53, CFAP54, CFAP57, CFAP65, CFAP74, CFH, CFTR, CGB7, CGNL1, CHAF1A, CHAT, CHD1L, CHD3, CHD5, CHGB, CHL1, CHRD, CHST5, CHTF18, CIC, CILP, CIMAP2, CIMIP6, CIROZ, CIT, CLASP2, CLCA4, CLCN1, CLCNKA, CLEC18B, CLEC2D, CLIC6, CLN5, CLOCK, CLSTN1, CLSTN2, CLSTN3, CLTCL1, CLUH, CMYA5, CNGA1, CNGB1, CNOT1, CNOT2, CNTLN, CNTN1, CNTN3, CNTN4, CNTN5, CNTN6, CNTNAP2, CNTNAP3B, CNTNAP4, CNTNAP5, CNTRL, COBL, COBLL1, COG2, COL11A1, COL11A2, COL12A1, COL14A1, COL15A1, COL16A1, COL17A1, COL18A1, COL1A2, COL21A1, COL22A1, COL24A1, COL27A1, COL3A1, COL4A1, COL4A2, COL4A4, COL4A6, COL5A1, COL5A3, COL6A1, COL6A2, COL6A3, COL6A5, COL6A6, COL7A1, COL8A2, COL9A1, COLEC12, CPAMD8, CPAP, CPD, CPEB2, CPED1, CPLANE1, CPPED1, CPS1, CPT1B, CPT2, CR1, CR2, CRB1, CRB2, CREBBP, CROCC, CROCC2, CRYBG1, CRYBG2, CRYBG3, CRYL1, CSMD1, CSMD2, CSMD3, CSNK2A2IP, CSPG4, CSPP1, CSTL1, CTAGE15, CTAGE4, CTAGE6, CTAGE9, CTDP1, CTNNA2, CTNNA3, CTNNAL1, CTNNB1, CTNND2, CTU2, CUBN, CUL4A, CUL9, CUX1, CUX2, CWF19L2, CYLC2, CYP11B2, CYP2A6, CYP2A7, CYP2D6, CYP39A1, CYP4A11, CYP4F2, CYP4V2, CYP7A1, D2HGDH, DAAM1, DAB2IP, DBNDD2, DCAF12L2, DCAF8L2, DCC, DCDC1, DCHS1, DCHS2, DDX27, DDX59, DDX60, DDX60L, DECR1, DENND1A, DENND1C, DENND2B, DENND3, DENND4B, DENND4C, DENND5B, DENND6B, DGCR2, DGCR8, DGKG, DGKI, DGKZ, DHDH, DHX34, DIAPH1, DIAPH3, DICER1, DIDO1, DIPK1C, DIS3, DISC1, DISP1, DISP3, DLC1, DLEC1, DLG2, DLG5, DLGAP4, DMBT1, DMD, DMKN, DMRTA2, DMXL2, DNA2, DNAAF1, DNAAF5, DNAH1, DNAH10, DNAH11, DNAH12, DNAH14, DNAH17, DNAH2, DNAH3, DNAH5, DNAH6, DNAH7, DNAH8, DNAH9, DNAI1, DNAI2, DNAI3, DNAJC13, DNHD1, DNMBP, DOCK1, DOCK10, DOCK2, DOCK3, DOCK4, DOCK5, DOCK6, DOCK7, DOCK8, DONSON, DOP1B, DOT1L, DPP10, DPP3, DPP6, DPY19L1, DPY19L2, DPYD, DRC11L, DRC5, DRD4, DSCAM, DSCAML1, DSEL, DSG1, DSG2, DSP, DSPP, DST, DUOX1, DUSP16, DYNC1H1, DYNC1I2, DYNC2H1, DYSF, DZANK1, DZIP1, E2F7, EBF3, ECEL1, EFCAB13, EFCAB5, EFCAB6, EFHB, EFHC1, EFS, EGF, EGFLAM, EGR2, EHMT2, EIF3A, EIF4G3, ELL2, ELMO3, ELOA, ELP1, EML1, EML2, EML5, EML6, ENAM, ENGASE, ENPP2, ENTREP2, EP400, EPB41L2, EPB41L3, EPG5, EPHA5, EPHA6, EPHA8, EPHB1, EPHB6, EPPK1, ERAP1, ERBB2, ERBB4, ERBIN, ERC2, ERCC6L2, ERFL, ERICH3, ERICH6, ERICH6B, ERMARD, ESPL1, ESPNL, ESRP1, ESRRB, ESYT3, ETNPPL, ETV5, EVC2, EVPL, EVPLL, EXO1, EXO5, EXOC3L4, EXPH5, EYS, F13A1, F5, F8, FAM111B, FAM120B, FAM135B, FAM171A1, FAM171B, FAM178B, FAM184B, FAM193A, FAM20C, FAM47A, FAM47C, FAM86B1, FAM86B2, FAM90A23, FAN1, FANCM, FANK1, FASN, FAT1, FAT2, FAT3, FAT4, FBF1, FBN1, FBN2, FBN3, FBRS, FBXO30, FBXO31, FBXO41, FBXW10, FBXW7, FCGBP, FCGR2A, FCHO2, FER1L5, FER1L6, FETUB, FGD4, FGD5, FGD6, FHAD1, FHDC1, FHOD1, FHOD3, FLG, FLNB, FLNC, FLT1, FLT3, FLT4, FMN1, FMNL1, FN1, FNDC1, FNIP1, FOCAD, FOLH1, FOXD4, FOXG1, FOXO1, FPR1, FRAS1, FREM1, FREM2, FREM3, FRG2C, FRMD7, FRMPD1, FRMPD2, FRY, FSCB, FSIP2, FSTL4, FUT6, G2E3, G6PC2, GABBR2, GAK, GAL3ST3, GALNT13, GALNT2, GALNT5, GALNTL5, GART, GAS2L2, GBP2, GBP3, GBP7, GC, GCN1, GCNT2, GDF7, GDPD4, GEM, GEMIN5, GFRAL, GGN, GGT5, GGTLC2, GHR, GIGYF1, GIGYF2, GIMD1, GJA4, GK3, GLI1, GLI3, GLT8D2, GLYR1, GMCL2, GMNC, GNAS, GNAT2, GOLGA3, GOLGA5, GOLGA6L22, GOLGA6L9, GOLGA8J, GOLGA8M, GOLGA8S, GOLGB1, GOT1L1, GP1BA, GP6, GPC6, GPLD1, GPR149, GPR153, GPR158, GPR161, GPR179, GPRASP1, GPRIN1, GRB14, GREB1, GRIA2, GRID1, GRIK2, GRIN2A, GRIN2C, GRIN3A, GRIN3B, GRIP2, GRK3, GRK4, GRM3, GRM6, GRM7, GRM8, GSDMA, GSE1, GTF3C1, GTPBP6, GUCY2C, GUCY2D, HAP1, HAUS6, HCN1, HCN4, HDAC5, HDLBP, HEATR5A, HEATR5B, HECA, HECTD4, HECW1, HECW2, HEG1, HELZ, HELZ2, HERC1, HERC2, HERC6, HGFAC, HHIP, HHIPL2, HIP1R, HIPK4, HIVEP1, HIVEP2, HIVEP3, HK2, HLA-A, HLA-B, HLA-C, HLA-DQA1, HLA-DQB1, HLA-DRB5, HLTF, HLX, HMCN1, HMCN2, HMGXB3, HMMR, HNF1A, HNRNPA1L2, HNRNPCL2, HOMEZ, HOXA13, HOXA2, HR, HRC, HRG, HRH4, HRNR, HSD17B4, HSPA6, HSPG2, HTR3A, HTR5A, HTT, HUWE1, HYDIN, IARS1, ICA1, ICE1, IFI44L, IFIT2, IFNAR2, IFNGR1, IFT140, IGDCC4, IGF2R, IGFALS, IGFN1, IGSF10, IGSF22, IGSF9B, IL17RA, IL17RB, IL17RD, IL33R, IL7R, IMPG1, IMPG2, INAVA, INO80E, INPP5F, INPPL1, INSR, INTU, IQCE, IQCJ-SCHIP1, IQGAP2, IQGAP3, IRAG2, IRF2BPL, IRS1, IRS4, IRX1, IRX4, IRX6, ISG15, ITGA1, ITGA10, ITGA11, ITGA2B, ITGA3, ITGA5, ITGA6, ITGAV, ITGAX, ITGB2, ITIH2, ITIH5, ITPR1, ITPR2, ITPRID1, JADE1, JAG2, JAKMIP2, JAKMIP3, JCAD, JMY, JPH4, JUP, KALRN, KANK1, KANK3, KAT2B, KAT6B, KAZN, KCNA10, KCNA4, KCNB2, KCNC3, KCNG4, KCNH2, KCNH6, KCNH7, KCNMA1, KCNN2, KCNN3, KCNQ2, KCNQ3, KCNV2, KCP, KCTD19, KDM4C, KDM5A, KDM5B, KDM6A, KDM6B, KIAA0319, KIAA0408, KIAA0586, KIAA0825, KIAA1217, KIAA1549, KIAA1549L, KIAA1614, KIAA1671, KIAA1755, KIAA2012, KIDINS220, KIF13B, KIF16B, KIF17, KIF18A, KIF20B, KIF21A, KIF26A, KIF26B, KIF27, KIF2B, KIF6, KIR2DL1, KIR2DL4, KIR3DL1, KIR3DL2, KIR3DL3, KIRREL2, KIZ, KLF13, KLF18, KLHDC7A, KLHL24, KLHL29, KLHL38, KLRG2, KMT2A, KMT2B, KMT2C, KMT2D, KMT2E, KNDC1, KNL1, KPRP, KRR1, KRT10, KRT3, KRT32, KRT33A, KRT36, KRT6B, KRT6C, KRT72, KRT74, KRT77, KRT86, KRTAP10-1, KRTAP15-1, KRTAP4-16, KRTAP4-5, KRTAP5-10, KRTAP5-2, KSR1, KSR2, KTN1, L1TD1, LAMA1, LAMA2, LAMA3, LAMA4, LAMA5, LAMB1, LAMB2, LAMB3, LAMC3, LARP1, LARP4, LARP4B, LARP7, LATS2, LCOR, LCORL, LCT, LDLRAD1, LEFTY1, LGI2, LIFR, LIG4, LILRA1, LILRB3, LIMCH1, LINS1, LIPE, LMAN1, LMAN1L, LMBR1, LMO7, LMTK1, LMTK2, LMTK3, LNPEP, LNX2, LOC102724197, LONRF1, LORICRIN, LOXHD1, LPA, LPIN3, LRFN2, LRGUK, LRIG1, LRIG3, LRP1, LRP1B, LRP2, LRP3, LRP4, LRPPRC, LRRC17, LRRC34, LRRC49, LRRC4C, LRRC53, LRRC63, LRRC7, LRRC8C, LRRD1, LRRIQ1, LRRIQ3, LRRK1, LRRK2, LRTM3, LSP1, LTA, LTBP4, LTN1, LVRN, LY75-CD302, LYSMD4, LYST, LZTS1, MACF1, MACROD2, MAGEC1, MAGEC3, MAGEE2, MAGEL2, MALRD1, MAMDC4, MAML2, MAML3, MAP10, MAP1A, MAP1B, MAP2, MAP2K2, MAP3K10, MAP3K21, MAP3K6, MAP3K9, MAP4K1, MAP4K5, MAP6, MAP7D3, MAP9, MAPK3, MAPK8IP3, MAPKBP1, MAPT, MARCKS, MAST4, MATN2, MATN4, MAZ, MBD5, MBD6, MBL2, MCC, MCF2L, MCF2L2, MCHR2, MCM3, MCM3AP, MCM9, MCPH1, MCUB, MDC1, MDGA2, MDN1, MECOM, MED12L, MED23, MED25, MEGF6, MEGF8, MEI1, MEPE, MERTK, METTL13, MGA, MGAM, MIA2, MIA3, MIB2, MICA, MICAL1, MICAL2, MICAL3, MIDEAS, MIGA2, MIIP, MINAR1, MINK1, MIS18BP1, MKI67, MLH3, MLIP, MLLT3, MMP12, MMP17, MMP9, MMRN1, MMRN2, MMS22L, MN1, MOCS1, MON2, MORC1, MOV10L1, MPDZ, MPEG1, MRC1, MRO, MROH2A, MROH2B, MROH8, MRTFA, MS4A14, MSH3, MSH4, MSH5, MSH6, MSR1, MST1R, MT-ATP6, MT-ND2, MTARC1, MTCH2, MTCL1, MTCL2, MTCL3, MTERF1, MTMR2, MTMR4, MTMR6, MTMR7, MTNAP1, MTOR, MTUS1, MTUS2, MUC16, MUC17, MUC20, MUC22, MUC3A, MUC4, MUC5AC, MUC5B, MUC6, MUC7, MUCL3, MXRA5, MYBBP1A, MYBPC2, MYBPC3, MYH1, MYH10, MYH11, MYH13, MYH14, MYH3, MYH6, MYH7, MYH7B, MYH8, MYLK, MYO10, MYO15A, MYO15B, MYO16, MYO18A, MYO18B, MYO19, MYO1A, MYO1C, MYO3A, MYO3B, MYO5A, MYO5C, MYO7A, MYO7B, MYO9A, MYO9B, MYOCD, MYOF, MYOM2, MYOM3, MYORG, MYRFL, MYT1, MZF1, N4BP2, NAGLU, NALCN, NAPEPLD, NAT10, NAV1, NAV2, NAV3, NBAS, NBEA, NBEAL1, NBEAL2, NBPF1, NBPF10, NBPF12, NBPF14, NBPF26, NBPF3, NCAM1, NCAPD2, NCAPD3, NCAPG, NCKAP5, NCOA2, NCOA3, NCOR2, NDUFA10, NDUFC2, NEB, NECAP1, NEK10, NEK11, NELFB, NELL2, NES, NEURL1, NEURL4, NEXN, NFASC, NFATC4, NFX1, NHS, NHSL1, NIBAN1, NID1, NID2, NIN, NINL, NIPBL, NKX1-2, NKX2-3, NLGN4X, NLRC4, NLRC5, NLRP1, NLRP11, NLRP13, NLRP14, NLRP4, NLRP5, NLRP7, NLRP8, NME8, NNT, NOC3L, NOD2, NOL4L, NOS3, NOTCH1, NOTCH3, NOTCH4, NOVA1, NOX4, NPAP1, NPAS3, NPAT, NPEPL1, NPHP1, NPHP3, NPHP4, NPHS1, NPIPB15, NPIPB2, NPSR1, NPVF, NR4A3, NRAP, NRG1, NRIP1, NRK, NRXN1, NRXN2, NRXN3, NT5C1B-RDH14, NUGGC, NUMA1, NUP210, NUP214, NUP62, NUTM1, NUTM2B, NUTM2F, NWD1, NWD2, NYNRIN, OBSCN, OBSL1, ODF1, OFD1, OGDH, OGDHL, OGFR, OLFM2, OLFML2B, OLIG1, OPLAH, OR10A2, OR10G4, OR11G2, OR11H2, OR13C5, OR13C9, OR1I1, OR2AK2, OR2B6, OR2T27, OR2T3, OR2T8, OR3A2, OR4C46, OR4M1, OR4N2, OR4P4, OR51I1, OR52E4, OR5B12, OR5B2, OR5H15, OR6C74, OR6C76, OR7E24, OR9G1, OSBPL6, OTOF, OTOG, OTOGL, OTOL1, OVCH1, OVCH2, P2RX7, P2RY10, P3H2, PABPC3, PALB2, PALM, PALM2AKAP2, PANK4, PAPLN, PAPOLB, PAPPA, PAPPA2, PARP10, PARP14, PARP4, PATJ, PAX2, PAXIP1, PCARE, PCCA, PCDH1, PCDH10, PCDH11X, PCDH15, PCDH17, PCDH8, PCDH9, PCDHA11, PCDHA12, PCDHA13, PCDHA2, PCDHA7, PCDHB10, PCDHB11, PCDHB12, PCDHB13, PCDHB15, PCDHB2, PCDHB4, PCDHB5, PCDHB6, PCDHB7, PCDHB8, PCDHGA1, PCLO, PCNT, PCNX2, PCNX3, PCSK7, PDCD11, PDCD6IP, PDE1C, PDE4A, PDE5A, PDGFRA, PDHX, PDLIM7, PDPR, PDS5B, PDZD2, PDZD7, PDZD8, PDZRN4, PEAK1, PEG3, PELP1, PER1, PGBD1, PGM5, PHF2, PHF20L1, PHF3, PHGR1, PHIP, PHLPP1, PHLPP2, PHTF2, PHYH, PI4KA, PIEZO1, PIEZO2, PIGG, PIGO, PIGR, PIK3CA, PIK3CB, PIK3CG, PIK3R1, PIK3R5, PIK3R6, PIP5K1C, PIWIL1, PIWIL3, PKD1, PKD1L1, PKD1L3, PKD2L1, PKHD1, PKHD1L1, PKN1, PLA2G4C, PLA2G4F, PLA2G7, PLA2R1, PLAG1, PLCB2, PLCB3, PLCE1, PLCH2, PLCL1, PLCL2, PLCZ1, PLD2, PLD5, PLEC, PLEKHA6, PLEKHA7, PLEKHG1, PLEKHG2, PLEKHG4B, PLEKHH1, PLEKHH2, PLEKHH3, PLG, PLOD3, PLPPR3, PLXNA1, PLXNA2, PLXNA3, PLXNA4, PLXNB2, PLXNB3, PLXND1, PM20D1, PMFBP1, PNCK, PNLIPRP3, PNPLA1, PNPLA6, PNPLA7, PODN, PODXL, POLE, POLQ, POLR1B, POM121, POM121C, POM121L12, POM121L2, POTEJ, POTEM, POU3F1, POU3F3, POU6F2, PP2D1, PPARGC1B, PPFIA1, PPFIA2, PPFIBP2, PPHLN1, PPID, PPIP5K2, PPL, PPM1D, PPOX, PPP1R10, PPP1R26, PPP1R37, PPP1R3A, PPP1R9A, PPP2R1B, PPP2R5A, PPP2R5C, PPP4R1, PPP6R2, PPRC1, PRAC2, PRAMEF1, PRAMEF10, PRAMEF19, PRAMEF33, PRAMEF4, PRAMEF5, PRAMEF9, PRDM1, PRDM10, PRDM11, PRDM15, PRDM16, PRDM2, PRDM6, PRDM8, PREX1, PREX2, PRH2, PRICKLE1, PRIM2, PRKAG1, PRKD1, PRKDC, PRKN, PRMT2IP, PROM1, PROSER3, PRR12, PRRC2A, PRRC2B, PRRT2, PRRT4, PRTG, PRUNE2, PSAPL1, PSD, PSD4, PSG3, PSME4, PSTPIP2, PTCH1, PTEN, PTK2B, PTPN13, PTPN21, PTPRA, PTPRB, PTPRC, PTPRD, PTPRG, PTPRN2, PTPRO, PTPRQ, PTPRS, PTPRT, PTPRU, PTRH1, PXDN, PXDNL, PYGL, PYGM, PYROXD2, PZP, QRICH1, QRICH2, RAB11FIP5, RAB3GAP2, RAD21L1, RAD50, RADIL, RAET1E, RAI1, RALGAPA1, RALGAPA2, RANBP17, RANBP2, RAPGEF2, RAPH1, RASA1, RASA4, RASA4B, RASGRF1, RASGRP1, RASSF9, RBBP8NL, RBL2, RBM19, RBM20, RBM33, RBMXL1, RBP3, RDX, RECK, RECQL5, RELN, RERE, RESF1, RETSAT, REV1, REV3L, RFPL3, RFPL4A, RFPL4AL1, RFX7, RFX8, RGL2, RGL3, RGPD3, RGPD4, RGS12, RGS22, RHBDF2, RHBG, RHOT2, RICTOR, RIF1, RIMBP2, RIMBP3, RIMS1, RIMS2, RIOX2, RIPOR2, RIPOR3, RLF, RNF145, RNF17, RNF207, RNF213, RNF43, RNPC3, ROBO1, ROBO2, ROBO3, ROCK1, ROR1, RP1, RP1L1, RPGRIP1, RPGRIP1L, RPL14, RPL22, RPS6KA1, RRBP1, RREB1, RSPH10B2, RSPH4A, RTL1, RTN4, RTP5, RTTN, RUNX1, RXFP2, RXFP3, RXRA, RYR1, RYR2, RYR3, SACK1H, SAFB2, SAGE1, SALL1, SALL2, SALL3, SALL4, SAMD9, SAMD9L, SAMSN1, SAP130, SBNO2, SCAF1, SCAF11, SCAF4, SCAND3, SCARF2, SCART1, SCEL, SCGB1C1, SCLY, SCN10A, SCN11A, SCN2A, SCN4A, SCN5A, SCN7A, SCN9A, SCNN1D, SCRIB, SCUBE1, SCUBE3, SCYGR1, SDAD1, SDK1, SDK2, SEC16A, SEC63, SECISBP2L, SEL1L3, SELENOO, SELP, SEMA5B, SERPINA1, SERPINB10, SERPINB8, SERPINI2, SETBP1, SETD1A, SETD2, SETD5, SETMAR, SETX, SEZ6, SEZ6L2, SFI1, SFMBT2, SGO2, SGSM3, SH2D3C, SHANK1, SHANK2, SHANK3, SHC1, SHCBP1L, SHD, SHOC1, SHPRH, SHROOM2, SHROOM3, SI, SIGLEC1, SIGLEC12, SIGLEC5, SIGLEC6, SIGLEC9, SIPA1L1, SIPA1L2, SIPA1L3, SIX5, SKIC2, SKIDA1, SLC12A1, SLC12A4, SLC12A5, SLC14A1, SLC16A7, SLC1A3, SLC1A6, SLC22A14, SLC22A16, SLC22A4, SLC22A9, SLC23A2, SLC25A47, SLC26A8, SLC28A1, SLC29A3, SLC2A10, SLC2A4RG, SLC35G5, SLC36A3, SLC36A4, SLC39A2, SLC44A4, SLC4A1, SLC4A10, SLC4A11, SLC4A3, SLC4A5, SLC52A3, SLC5A10, SLC5A9, SLC60A2, SLC6A11, SLC6A2, SLC9C1, SLCO1B1, SLCO1B3, SLCO5A1, SLF1, SLFN11, SLFN12, SLFN12L, SLFN13, SLFN14, SLIT2, SLIT3, SLITRK4, SLITRK5, SLK, SLTM, SLX4, SMAP1, SMARCA1, SMARCA2, SMARCA4, SMARCC1, SMC1B, SMC6, SMCHD1, SMG1, SMG7, SMPD1, SMYD1, SNAP91, SNAPC4, SNCAIP, SNED1, SNX19, SNX31, SOAT2, SON, SORCS2, SORL1, SP110, SP3, SPAG1, SPAG11B, SPAG16, SPAG17, SPAG8, SPANXB1, SPANXN3, SPATA1, SPATA18, SPATA2, SPATA22, SPATA3, SPATA31A1, SPATA31A3, SPATA31A6, SPATA31D1, SPATA31E1, SPATA31H1, SPATA7, SPATC1, SPDYE21, SPECC1, SPEF2, SPEG, SPEN, SPG11, SPHK1, SPHKAP, SPICE1, SPINK5, SPMIP4, SPOUT1, SPRTN, SPTA1, SPTAN1, SPTB, SPTBN2, SPTBN4, SPTBN5, SPTY2D1, SRBD1, SRCAP, SRRM2, SRRT, SSX2IP, STAB1, STAG3, STAMBPL1, STARD13, STARD9, STIL, STK31, STK4, STON1, STOX1, STXBP3, STXBP5L, SUCO, SULF1, SUN2, SV2A, SV2C, SVEP1, SVIL, SVOPL, SWT1, SYCP1, SYCP2, SYCP2L, SYCP3, SYDE1, SYMPK, SYNE1, SYNE2, SYNE3, SYNJ1, SYNJ2, SYNM, SYNPO2L, SYT8, SYTL1, SYTL3, SZT2, TACC2, TACR2, TAF1B, TAF1L, TAF3, TAF5, TANC2, TARBP1, TAS1R1, TAS2R19, TAS2R20, TAS2R30, TAS2R38, TAS2R46, TASOR2, TBC1D14, TBC1D23, TBC1D25, TBC1D2B, TBC1D31, TBC1D32, TBC1D3B, TBC1D4, TBC1D8, TBCD, TBP, TBX18, TBX4, TCERG1, TCERG1L, TCF20, TCF3, TCF7L2, TCOF1, TDRD1, TDRD5, TDRD6, TDRD9, TEAD2, TECTA, TEKT3, TEKTL1, TELO2, TENM1, TENM2, TENM3, TENM4, TEP1, TET1, TET2, TEX15, TEX55, TFAM, TG, TGFBR2, TGFBR3, TGM5, THADA, THAP4, THAP5, THSD7A, THSD7B, TIAM1, TIAM2, TIGD6, TLE2, TLR10, TLR5, TM9SF3, TMBIM4, TMC1, TMC3, TMCC2, TMEM121B, TMEM131, TMEM132A, TMEM132B, TMEM132C, TMEM132D, TMEM140, TMEM145, TMEM151A, TMEM156, TMEM184A, TMEM200C, TMEM201, TMEM232, TMEM245, TMPRSS15, TNC, TNFAIP6, TNK2, TNKS2, TNN, TNR, TNRC18, TNRC6A, TNRC6B, TNRC6C, TNS1, TNS4, TNXB, TOGARAM2, TONSL, TOP2B, TOPAZ1, TP53, TP53BP1, TPO, TPR, TPTE, TRAF3, TRANK1, TRAPPC10, TRAPPC8, TRDN, TREH, TRIM24, TRIM45, TRIM51G, TRIM58, TRIM64C, TRIM66, TRIM67, TRIM69, TRIM77, TRIO, TRIOBP, TRPA1, TRPC4, TRPC6, TRPM1, TRPM2, TRPM3, TRPM4, TRPM5, TRPM6, TRPS1, TRPV1, TSBP1, TSC2, TSGA10, TSHZ2, TSHZ3, TSLIG3B, TSPOAP1, TSPYL5, TSTD2, TTBK2, TTC21A, TTC24, TTC29, TTC3, TTC33, TTC34, TTC6, TTF1, TTF2, TTLL10, TTLL6, TTLL8, TTN, TUBA3E, TUBB1, TUBGCP2, TUBGCP6, TULP3, TULP4, TUT4, TUT7, TXNDC11, TXNDC2, TXNDC5, TYW1B, UBASH3A, UBD, UBQLN3, UBQLNL, UBR1, UBR2, UBR3, UBR4, UBR5, UBXN11, UGGT2, UGT1A3, UGT2B11, ULK4, UNC13A, UNC13C, UNC13D, UNC79, UNC80, UNC93A, UNC93B1, UNCX, UPF2, UPF3A, URB1, USH2A, USP17L1, USP19, USP24, USP31, USP33, USP34, USP35, USP36, USP40, USP45, USP48, USP54, USP6, USP7, UTP18, UTRN, UVSSA, VARS1, VARS2, VAV1, VCAN, VCPIP1, VCX3A, VCX3B, VILL, VIRMA, VNN1, VPS13B, VPS13C, VPS13D, VPS33A, VPS37B, VSIG10L, VSIG10L2, VWA2, VWA3B, VWA5B2, VWA8, VWDE, VWF, WAPL, WARS2, WASF3, WASHC2A, WBP1, WDFY3, WDFY4, WDR17, WDR25, WDR35, WDR49, WDR62, WDR64, WDR7, WDR72, WDR87, WDR90, WDR93, WDR97, WFS1, WHAMM, WIZ, WNK3, WRAP53, WWC2, WWC3, XDH, XIRP1, XIRP2, XKR5, XPNPEP2, XPO4, XPOT, XRCC4, XYLT2, YBX3, YEATS2, YLPM1, YTHDC2, ZACN, ZBBX, ZBED11, ZBTB10, ZBTB21, ZBTB38, ZBTB47, ZC3H13, ZC3H18, ZC3H3, ZC3H4, ZC3HAV1, ZCCHC14, ZDBF2, ZDHHC11, ZDHHC11B, ZDHHC8, ZFAND2B, ZFHX2, ZFHX3, ZFHX4, ZFP36L2, ZFP37, ZFPM2, ZFR2, ZFYVE26, ZFYVE28, ZGRF1, ZIC3, ZKSCAN2, ZMIZ1, ZMPSTE24, ZMYM2, ZMYM4, ZMYM5, ZMYM6, ZNF112, ZNF134, ZNF14, ZNF154, ZNF160, ZNF165, ZNF208, ZNF217, ZNF225, ZNF273, ZNF276, ZNF281, ZNF292, ZNF316, ZNF318, ZNF335, ZNF34, ZNF382, ZNF407, ZNF417, ZNF423, ZNF43, ZNF432, ZNF443, ZNF45, ZNF451, ZNF462, ZNF469, ZNF474, ZNF479, ZNF484, ZNF492, ZNF516, ZNF518A, ZNF530, ZNF536, ZNF541, ZNF546, ZNF568, ZNF574, ZNF577, ZNF578, ZNF587B, ZNF600, ZNF607, ZNF609, ZNF610, ZNF616, ZNF626, ZNF648, ZNF66, ZNF675, ZNF676, ZNF679, ZNF705G, ZNF716, ZNF717, ZNF718, ZNF723, ZNF727, ZNF728, ZNF732, ZNF737, ZNF761, ZNF777, ZNF780B, ZNF787, ZNF790, ZNF804A, ZNF804B, ZNF808, ZNF813, ZNF831, ZNF835, ZNF845, ZNF850, ZNF860, ZNF862, ZNF865, ZNF880, ZNF90, ZNF91, ZNF92, ZNF98, ZNF99, ZNRF4, ZSCAN29, ZSCAN31, ZSCAN5B, ZSCAN5C, ZSWIM6, ZWINT, ZXDB, ZYG11A, ZZEF1
Column: MCO2-7-e70584-s002.xlsx-Hpyer_mutated-Supplementary_Table_5_List_of_specific_mutations_according_to_clinical_variables

Paper: PMC12783921 (part 1 of 2)
